Gene lists read by software from the paper's tables and supplementary files (Rummagene). Names were converted to human gene symbols, whatever the organism studied; row order is not kept.

Genes (1454): AAAS, AAK1, AARS1, AASDHPPT, ABCB7, ABCD3, ABCE1, ABCF1, ABCF2, ABCF3, ABHD14B, ABLIM1, ABRAXAS2, ACACA, ACAD11, ACAT1, ACIN1, ACLY, ACO1, ACO2, ACOT7, ACOT9, ACSL3, ACTR1A, ACTR2, ACTR3, ADAR, ADNP, ADSL, AFDN, AGFG1, AGO1, AGO2, AGTPBP1, AHCTF1, AHCY, AHCYL1, AHNAK, AHSA1, AIFM1, AIMP1, AIMP2, AKAP11, AKR1B1, ALDH18A1, ALDH1A2, ALDOA, ALG13, ALKBH3, ALMS1, AMER1, AMOT, AMOTL1, AMPD2, ANAPC1, ANAPC10, ANKHD1, ANKHD1-EIF4EBP3, ANKRD17, ANKS1A, ANXA1, ANXA5, ANXA6, ANXA7, AP1G1, AP1M1, AP2A1, AP2A2, AP2M1, AP3B1, AP3D1, AP3M1, AP3S1, APBB1, APC, APPL1, APRT, AQR, ARAF, ARCN1, ARF4, ARF5, ARFGAP1, ARFGAP2, ARFGAP3, ARFIP1, ARFIP2, ARG1, ARGLU1, ARHGAP1, ARHGAP35, ARL1, ARL6IP4, ARL6IP5, ARL8B, ARPC1B, ARPC2, ARPC3, ARPC5, ASCC3, ASNS, ASS1, ATAD3A, ATIC, ATP1A1, ATP2A2, ATP5F1A, ATP5F1B, ATP5F1C, ATP5MG, ATP5PO, ATP6V1A, ATP6V1H, ATXN10, ATXN2, ATXN2L, AURKA, AURKB, AUTS2, AZGP1, AZI2, BAG3, BAIAP2, BAZ1B, BCAS3, BCCIP, BCKDK, BCOR, BCR, BLMH, BLVRA, BMP2K, BMS1, BOP1, BPNT1, BRCC3, BRD2, BRIX1, BTF3, BUB1, BUB1B, BUB3, C1orf198, C1orf35, CACYBP, CAD, CALD1, CAMK2D, CAND1, CANX, CAPN1, CAPN7, CAPZA1, CAPZA2, CAPZB, CARM1, CASP14, CAT, CBL, CBLB, CBR1, CBS, CC2D1A, CCDC102A, CCDC124, CCDC138, CCDC43, CCDC50, CCDC85C, CCNB1, CCNT1, CCT2, CCT3, CCT4, CCT5, CCT6A, CCT7, CCT8, CD2AP, CDC20, CDC25C, CDC27, CDC37, CDC5L, CDC7, CDIPT, CDK2, CDK4, CDK5, CDV3, CEBPZ, CELF1, CEP152, CEP164, CEP170, CEP350, CEP41, CEP55, CEP85, CFAP36, CFL1, CHD1, CHD4, CHEK1, CHERP, CHMP2B, CHMP4B, CHORDC1, CHUK, CIAPIN1, CIP2A, CKAP5, CKB, CKS2, CLIC1, CLIC4, CLINT1, CLPB, CLPTM1, CLTC, CLUH, CMTR1, CNN2, CNN3, CNOT1, CNOT10, CNOT12, CNOT2, CNOT3, CNOT4, CNOT8, COL22A1, COLGALT1, COMMD4, COMMD8, COPA, COPB1, COPB2, COPG1, COPS6, COPZ1, CORO1B, CORO1C, COTL1, CPEB4, CPNE3, CPSF6, CPSF7, CROCC, CSDE1, CSE1L, CSNK1A1, CSNK1E, CSNK2A2, CSNK2B, CSPP1, CSRP2, CTBP2, CTNNB1, CTNND1, CTPS1, CTSD, CTTN, CTU1, CTU2, CUL1, CUL3, CUL4B, CWC22, CWF19L1, CYB5R3, CYFIP1, CYLD, DARS1, DARS2, DBN1, DBNL, DCAF13, DCAF7, DCD, DCP1A, DCPH1, DCTN4, DCXR, DDOST, DDX1, DDX17, DDX18, DDX20, DDX21, DDX23, DDX24, DDX27, DDX39A, DDX39B, DDX42, DDX46, DDX47, DDX5, DDX50, DDX52, DDX54, DDX56, DDX6, DEPDC7, DFFA, DHCR7, DHFR, DHX15, DHX16, DHX29, DHX30, DHX36, DHX37, DHX57, DHX9, DIAPH1, DIAPH3, DICER1, DIMT1, DIS3, DKC1, DLGAP5, DNAJA1, DNAJB1, DNAJB6, DNAJC11, DNAJC13, DNM1L, DNM2, DNMT1, DNPH1, DOCK7, DPH7, DPM3, DPYSL2, DPYSL3, DRG1, DRG2, DSC1, DSG1, DSP, DTNA, DVL3, DYNC1H1, DYNC2H1, DYNLL1, EBNA1BP2, ECHS1, ECM1, EDC3, EDC4, EDF1, EDRF1, EEF1A2, EEF1D, EEF1G, EEF2, EFHD2, EFTUD2, EGLN1, EIF2A, EIF2AK2, EIF2B4, EIF2B5, EIF2D, EIF2S1, EIF2S2, EIF3A, EIF3B, EIF3D, EIF3E, EIF3F, EIF3G, EIF3H, EIF3I, EIF3L, EIF3M, EIF4A1, EIF4A2, EIF4A3, EIF4B, EIF4E2, EIF4ENIF1, EIF4G1, EIF4G2, EIF4G3, EIF4H, EIF5, EIF5B, ELAVL1, ELP1, ELP3, ELP4, EMD, ENAH, ENO1, ENSA, EPB41L2, EPB41L3, EPN1, EPN2, EPRS1, EPS15, EPS15L1, ERBIN, ERCC2, ERCC6L, ERH, ESS2, ESYT1, ESYT2, ETF1, ETFA, ETFB, EXOSC10, EZR, FABP5, FAF2, FAM120A, FAM168A, FAM193A, FAM222B, FAR1, FARSA, FARSB, FASN, FASTKD4, FAU, FBL, FBRSL1, FBXW11, FCF1, FDPS, FEN1, FERMT2, FH, FHL1, FHOD1, FIGN, FLII, FLNA, FLOT1, FLOT2, FLYWCH2, FNBP1L, FSCN1, FTSJ3, FUBP1, FUBP3, FUS, FXR1, FXR2, G3BP1, G3BP2, G6PD, GAK, GALK1, GANAB, GAPDH, GART, GATD3, GCDH, GCN1, GEMIN4, GEN1, GFM1, GFPT1, GGA2, GIGYF2, GLA, GLO1, GLUL, GMPPA, GMPS, GNAS, GNB1, GNL2, GNL3, GOPC, GPATCH8, GPBP1, GPBP1L1, GPI, GPRASP2, GRK2, GRWD1, GSDMA, GSE1, GSK3A, GSPT1, GSPT2, GSTP1, GTF2F2, GTF2I, GTF3C1, GTF3C2, GTF3C3, GTF3C4, GTF3C5, GTPBP1, GTPBP4, GTSE1, H3C1, H3C15, H4C1, HACD3, HADH, HADHA, HADHB, HAL, HAT1, HAUS6, HAX1, HBS1L, HCFC1, HDAC1, HDAC2, HDAC6, HDHD5, HDLBP, HEATR1, HELLS, HELZ, HINT1, HK1, HK2, HLCS, HMGCS1, HNRNPA0, HNRNPA2B1, HNRNPA3, HNRNPAB, HNRNPD, HNRNPDL, HNRNPF, HNRNPH1, HNRNPH2, HNRNPH3, HNRNPK, HNRNPL, HNRNPM, HNRNPR, HNRNPU, HNRNPUL1, HP1BP3, HSD17B10, HSD17B4, HSDL1, HSDL2, HSP90AA1, HSP90AB1, HSP90B1, HSPA4L, HSPA5, HSPA8, HSPA9, HSPB1, HSPD1, HSPE1, HSPH1, HUWE1, HYOU1, IARS1, IARS2, IDH3A, IDI1, IFT172, IGBP1, IGF2BP1, IGF2BP2, IGF2BP3, IGF2R, ILF2, ILF3, ILK, IMMT, IMPDH2, IPO4, IPO7, IPO8, IQGAP1, IRAK1, IRAK4, IRS4, IST1, JADE3, JPT1, JUP, KANK1, KANK2, KARS1, KATNB1, KCTD3, KEAP1, KHDRBS1, KHNYN, KHSRP, KIAA1191, KIAA1671, KIF11, KIF14, KIF23, KIF2C, KIF5B, KLC1, KLHL13, KPLCE, KPNA2, KPNA3, KPNB1, KPRP, KRT19, LARP1, LARP4, LARP7, LARS1, LARS2, LASP1, LATS1, LBR, LDHA, LDHB, LGALS3, LGALS7, LIG3, LIMA1, LIMD1, LMNA, LMNB1, LPP, LRATD2, LRPPRC, LRRC40, LRRC47, LSG1, LTA4H, LTV1, LUC7L2, LUC7L3, LUZP1, LYPLA2, LYPLAL1, LZIC, LZTS2, MACROH2A1, MACROH2A2, MAD2L1, MAGED1, MAGED2, MALSU1, MAP1B, MAP2K1, MAP2K2, MAP4, MAP4K3, MAP4K5, MAP7D3, MAPRE1, MAPRE2, MARK2, MATR3, MAZ, MB21D2, MCCC1, MCM2, MCM3, MCM4, MCM5, MCM6, MCM7, MCMBP, MDC1, MDH2, MDN1, MED15, MEIOC, MELK, MEPCE, MGST1, MGST3, MIB1, MID1, MIOS, MIS18A, MKI67, MKRN2, MKS1, MLF2, MMS19, MOV10, MPC2, MPG, MPP1, MRE11, MRI1, MRPL13, MRPL14, MRPL15, MRPL16, MRPL19, MRPL23, MRPL3, MRPL38, MRPL45, MRPL9, MRPS12, MRPS16, MRPS2, MRPS22, MRPS27, MRPS31, MRPS34, MRPS5, MRPS9, MRTO4, MSH2, MSH6, MSN, MSTO1, MT-CO2, MTA1, MTA2, MTCH2, MTHFD1, MTMR12, MTMR6, MTPAP, MTR, MTREX, MTRR, MYBBP1A, MYH10, MYH9, MYL6, MYO1B, MYO1C, MYO6, N4BP1, NAA10, NAA15, NAA50, NACA, NAMPT, NANP, NAP1L1, NAT10, NAV1, NBR1, NCAPG, NCAPH, NCBP2, NCDN, NCLN, NCOA4, NCOR1, NDRG1, NDUFA10, NDUFA13, NDUFA8, NDUFA9, NDUFS7, NECAP2, NEDD1, NEFL, NEFM, NFX1, NGDN, NHLRC2, NIFK, NIPSNAP1, NIPSNAP2, NKRF, NKTR, NMD3, NNT, NOB1, NOC2L, NOC3L, NOL10, NOL6, NOL9, NOLC1, NONO, NOP2, NOP56, NOP58, NOSIP, NPEPPS, NPM1, NPM3, NRBF2, NSA2, NSDHL, NSF, NSUN2, NT5DC1, NT5DC2, NUB1, NUCLEOLIN, NUDC, NUDT21, NUDT5, NUFIP2, NUMA1, NUMB, NUMBL, NUP107, NUP133, NUP153, NUP155, NUP160, NUP188, NUP205, NUP214, NUP37, NUP42, NUP93, NUP98, NXF1, NXPH3, NYNRIN, OAT, OBI1, OCRL, ODF2, OGA, OLA1, OTUB1, OTUD3, OTUD4, OXA1L, P4HB, PABPC4, PAICS, PAK2, PAK4, PALLD, PAPSS1, PARD3, PARK7, PARP1, PARP2, PATL1, PC, PCBP1, PCBP2, PCCA, PCMT1, PCNA, PCNP, PDAP1, PDCD11, PDCD5, PDCD6IP, PDHA1, PDHB, PDIA3, PDLIM1, PDLIM3, PDLIM4, PDLIM5, PDLIM7, PDXDC1, PELO, PES1, PFAS, PFKL, PFKM, PFN1, PFN2, PGAM5, PGD, PGK1, PHB1, PHB2, PHF6, PHGDH, PIBF1, PICALM, PIK3C2A, PIK3R4, PIN1, PJA1, PJA2, PKM, PKN1, PKN2, PKN3, PKP1, PLAA, PLEC, PLEKHA5, PLIN3, PLK1, PLS3, PMS1, PMVK, PNISR, PNN, PNO1, POF1B, POLD1, POLD3, POLDIP2, POLDIP3, POLR2A, POLR2B, POP1, PPA1, PPAT, PPIA, PPID, PPIL1, PPIL2, PPIL4, PPME1, PPP1CB, PPP1CC, PPP1R13L, PPP2R2A, PPP2R5C, PPP2R5D, PPP6C, PPP6R3, PRDX1, PRDX2, PRDX4, PRDX5, PRDX6, PRKCI, PRKDC, PRMT7, PRP4K, PRPF3, PRPF38B, PRPF4, PRPF6, PRPF8, PRPS1, PRPSAP2, PRRC2A, PRRC2B, PRRC2C, PSAT1, PSMA1, PSMA3, PSMA4, PSMA5, PSMB1, PSMB2, PSMB4, PSMB5, PSMC1, PSMC2, PSMC3, PSMC4, PSMC5, PSMC6, PSMD14, PSMD2, PSMD3, PSMD4, PSMD6, PSMD8, PTBP1, PTBP3, PTCD3, PTGES3, PTPN11, PTPN14, PTPN23, PTRH2, PUF60, PUM1, PUM3, PUS1, PWP2, PXN, PYCR1, PYCR2, PYCR3, PYGL, R3HDM1, RAB10, RAB14, RAB1A, RAB21, RAB3GAP1, RAB3GAP2, RAB5A, RAB5B, RAB5C, RAB7A, RAB8A, RACK1, RAD50, RALY, RAN, RANBP1, RANBP2, RANGAP1, RARS1, RAVER1, RBM14, RBM15, RBM22, RBM25, RBM28, RBM34, RBM39, RBMX, RC3H1, RCC1, RCC2, REPS1, RER1, RFC4, RFC5, RHEB, RIOK1, RIOK3, RIPK1, RNF2, RNF214, RNPS1, RO60, RP9, RPA1, RPAP3, RPF1, RPF2, RPL10, RPL10A, RPL11, RPL12, RPL13, RPL14, RPL15, RPL18, RPL18A, RPL19, RPL21, RPL22, RPL23, RPL23A, RPL24, RPL27, RPL27A, RPL28, RPL3, RPL30, RPL31, RPL32, RPL34, RPL35, RPL35A, RPL36, RPL37A, RPL38, RPL4, RPL5, RPL6, RPL7, RPL7A, RPL7L1, RPL8, RPL9, RPLP2, RPN1, RPN2, RPS11, RPS12, RPS13, RPS14, RPS15A, RPS16, RPS17, RPS18, RPS19, RPS2, RPS20, RPS21, RPS23, RPS24, RPS25, RPS27, RPS27A, RPS28, RPS29, RPS3, RPS3A, RPS5, RPS6, RPS6KA1, RPS6KA3, RPS6KB1, RPS7, RPS8, RPS9, RPSA, RPTOR, RRBP1, RRM1, RRM2, RRP12, RRP1B, RRP7A, RRS1, RSL1D1, RTCB, RTRAF, RUFY1, RUVBL1, RUVBL2, S100A8, S100A9, SAMM50, SASS6, SAV1, SBDS, SBSN, SCYL1, SCYL2, SDHA, SEC11A, SEC16A, SEC23A, SEC23B, SEC23IP, SEC24A, SEC24B, SEC24C, SEC31A, SEC61A1, SEC61B, SECISBP2, SEH1L, SENP2, SERBP1, SERPINB12, SERPINB3, SERPINH1, SETD1A, SF1, SF3B1, SF3B3, SFN, SFPQ, SFXN1, SH3BP4, SH3D19, SH3GL1, SH3PXD2B, SHB, SHC1, SHKBP1, SHMT2, SHTN1, SKA3, SKIC2, SLAIN1, SLC16A1, SLC1A5, SLC25A1, SLC25A10, SLC25A11, SLC25A13, SLC25A3, SLC25A4, SLC25A5, SLC25A6, SLC29A1, SLC37A4, SLC3A2, SLC7A5, SLK, SMAP1, SMAP2, SMARCA5, SMC1A, SMC2, SMC3, SMC4, SMG7, SMG9, SNAP23, SNAP29, SNCA, SND1, SNRNP200, SNRPA1, SNRPC, SNRPD1, SNRPD2, SNRPD3, SNW1, SNX1, SNX17, SNX2, SNX3, SNX4, SON, SORD, SPAG5, SPAG9, SPART, SPAST, SPATA2, SPDL1, SPRTN, SPTAN1, SQSTM1, SRA1, SREK1, SREK1IP1, SRM, SRP14, SRP54, SRP72, SRP9, SRPK1, SRPRA, SRPRB, SRRM2, SRRT, SRSF11, SRSF3, SRSF6, SRSF7, SSR4, SSRP1, STAM, STAMBP, STAT1, STAT3, STAU1, STEEP1, STIL, STIP1, STK3, STK38, STMN1, STOM, STOML2, STRAP, STT3A, STT3B, SUCLA2, SUGP2, SUGT1, SUMO1, SUPT16H, SUPT5H, SURF4, SWAP70, SYAP1, SYNRG, SYTL4, TAB1, TAB2, TAB3, TACO1, TAF2, TAGLN2, TAMM41, TANC1, TANK, TARDBP, TARS1, TARS2, TAX1BP1, TBC1D15, TBCE, TBK1, TBL2, TBL3, TCF25, TCP1, TDP2, TECR, TENT4A, TES, TEX10, TFG, TFRC, TGM1, TGM3, THEM6, THOC2, TIMM44, TIMM50, TIPRL, TJP1, TK1, TKT, TLN1, TM9SF3, TMCO1, TMED10, TMEM263, TMEM33, TMF1, TMOD3, TMPO, TMX1, TNIK, TNIP1, TNRC6A, TNRC6B, TNRC6C, TOLLIP, TOM1L1, TOMM40, TOP1, TOP2A, TOP2B, TOP3B, TP53, TP53BP2, TPI1, TRAP1, TRIM25, TRIM26, TRIM28, TRIM9, TRIP12, TRIP13, TRIP6, TRMT10C, TRMT1L, TSFM, TTC31, TTC4, TTC9C, TTF2, TTK, TTLL12, TUBA1B, TUBA1C, TUBB, TUBB2B, TUBB4A, TUBB4B, TUBB6, TUBGCP2, TUFM, TUT4, TWF1, TWF2, TXLNG, TXN, TXNDC9, TYMS, U2AF1, U2AF2, U2SURP, UBA1, UBA2, UBA6, UBAP1, UBAP2, UBAP2L, UBE2L3, UBE2M, UBE2T, UBLCP1, UBR4, UBTF, UCHL1, UNC45A, UPF1, UQCR10, UQCRC1, UQCRC2, USP10, USP15, USP5, USP53, USP54, USP7, USP9X, UTP14A, UTP18, UTP20, UTP4, UTP6, VARS1, VBP1, VCL, VCPIP1, VDAC1, VDAC2, VDAC3, VIM, VPS26A, VPS29, VPS33A, VPS37A, VTA1, WARS1, WASL, WDFY1, WDR18, WDR3, WDR36, WDR46, WDR59, WDR6, WDR75, WIPI2, XAB2, XIAP, XPO1, XPOT, XRCC5, XRCC6, XRN1, XRN2, YAP1, YARS1, YBX1, YEATS4, YKT6, YTHDC1, YTHDC2, YTHDF1, YTHDF2, YWHAE, YWHAH, YWHAQ, YWHAZ, ZC3H11A, ZC3H15, ZC3H18, ZC3H4, ZC3H7A, ZC3HAV1, ZC3HAV1L, ZCCHC14, ZCCHC17, ZFAND5, ZFAND6, ZFP36L2, ZFYVE16, ZMAT2, ZNF146, ZNF22, ZNF326, ZNF503, ZNF512, ZNF598, ZNF629, ZYX
Column: mmc2.xlsx-Sh-3_Fig4C-Unnamed_3

Genes (1175): AARS1, AASDHPPT, AASS, ABCD3, ABCE1, ABCF1, ABCF2, ACACA, ACAD11, ACAD9, ACAT1, ACBD3, ACLY, ACOT7, ACOT9, ACTN1, ACTN4, ADAR, ADD1, ADNP, ADSL, ADSS2, AFDN, AGFG1, AGK, AGPS, AHCY, AHNAK, AHSA1, AIFM1, AIMP1, AK2, AK4, ALDH18A1, ALDH1B1, ALDH1L2, ALDH2, ALDH9A1, ALDOA, AMOT, ANKHD1, ANKRD17, ANLN, ANXA1, ANXA11, ANXA5, ANXA6, ANXA7, AP1B1, AP1G1, AP1M1, AP2A2, AP2M1, AP2S1, AP3B1, AP3D1, APEX1, API5, AQR, ARCN1, ARF4, ARFGAP1, ARG1, ARHGEF2, ARID1A, ARIH2, ARPC2, ASCC3, ASNS, ASS1, ATAD1, ATAD3A, ATIC, ATL3, ATP1A1, ATP2A2, ATP5F1A, ATP5F1B, ATP5F1C, ATP6V1A, ATP6V1H, ATXN10, ATXN2, ATXN2L, BAZ1B, BCAP31, BCCIP, BCLAF1, BLVRA, BMS1, BPNT1, BRIX1, BUB3, BYSL, BZW1, C1orf198, C1orf35, C2CD5, CACNA2D1, CACYBP, CAD, CALR, CAND1, CANX, CAPN1, CAPN2, CAPNS1, CAPZA2, CAPZB, CASP14, CAT, CBR1, CBS, CC2D1A, CCAR1, CCAR2, CCNB1, CCT2, CCT3, CCT4, CCT5, CCT6A, CCT7, CCT8, CDC37, CDC5L, CDIPT, CDK2, CDK4, CDK9, CDS2, CDV3, CEP85, CFL1, CFL2, CHD1, CHD4, CHERP, CHMP2B, CHORDC1, CKAP4, CKAP5, CKB, CLIC4, CLINT1, CLPB, CLTC, CLUH, CMPK1, CMTR1, CNN3, CNOT1, CNOT3, COIL, COLGALT1, COMMD8, COPA, COPB1, COPB2, COPG1, COPG2, COPS2, COPS4, CORO1B, CORO1C, COTL1, CPNE3, CPS1, CPSF3, CPSF6, CPSF7, CPVL, CRNKL1, CSDE1, CSE1L, CSK, CSNK1A1, CSNK2A2, CTBP1, CTBP2, CTCF, CTNND1, CTPS1, CTR9, CTTN, CUL1, CUL2, CUL3, CUL4B, CUL5, CWC22, CYB5R3, CYFIP2, DARS1, DARS2, DBN1, DBNL, DCAF13, DCAF7, DCD, DCK, DCPH1, DDOST, DDX1, DDX17, DDX18, DDX20, DDX21, DDX23, DDX24, DDX27, DDX39A, DDX39B, DDX46, DDX47, DDX5, DDX50, DDX52, DDX54, DDX56, DDX6, DEK, DHX15, DHX30, DHX36, DHX37, DHX9, DIAPH1, DIS3, DKC1, DLD, DLST, DNAAF5, DNAJA1, DNAJB6, DNAJC2, DNAJC7, DNM1L, DNM2, DNMT1, DNPH1, DNTTIP2, DOCK7, DPM1, DRG1, DSC1, DSG1, DSP, DUT, DYNC1H1, DYNC1LI1, DYNC2H1, EBNA1BP2, EDC3, EDC4, EEF1A2, EEF1D, EEF1G, EEF2, EFHD2, EFTUD2, EGLN1, EHD1, EIF2A, EIF2AK2, EIF2B4, EIF2B5, EIF2S1, EIF2S2, EIF3A, EIF3B, EIF3D, EIF3E, EIF3F, EIF3G, EIF3H, EIF3I, EIF3L, EIF3M, EIF4A1, EIF4A2, EIF4A3, EIF4B, EIF4E2, EIF4G1, EIF4G2, EIF5B, ELAC2, ELAVL1, ELOC, ELP1, EMD, EML4, ENO1, ENSA, EPB41, EPB41L2, EPB41L3, EPPK1, EPRS1, ERH, ERLIN2, ERO1A, ESYT1, ESYT2, ETF1, EXOC4, EXOSC10, EZR, FABP5, FAF1, FAF2, FAM120A, FANCD2, FANCI, FAR1, FARSA, FARSB, FASN, FASTKD4, FBL, FDXR, FEN1, FERMT2, FH, FHL1, FKBP4, FLNA, FLNB, FLOT1, FLOT2, FTSJ3, FUBP3, FUS, FXR2, G3BP1, G6PD, GALK1, GANAB, GAPDH, GAPVD1, GART, GCN1, GDI2, GEMIN4, GEMIN5, GFM1, GFPT1, GIGYF2, GLO1, GLUL, GMPS, GNAI3, GNB1, GNE, GNL1, GNL2, GNL3, GOT2, GPBP1, GPI, GPSM1, GRHPR, GRPEL1, GRWD1, GSDMA, GSK3A, GSK3B, GSPT1, GSTK1, GSTM3, GSTP1, GTF2F2, GTF2I, GTF3C2, GTF3C4, GTF3C5, GTPBP1, GTPBP4, GYS1, H4C1, HACD3, HADH, HADHA, HADHB, HAL, HAT1, HAUS6, HAX1, HBS1L, HCFC1, HDAC1, HDAC6, HDDC2, HDHD5, HDLBP, HEATR1, HEATR3, HECTD1, HELLS, HK1, HK2, HLTF, HNRNPA0, HNRNPA2B1, HNRNPA3, HNRNPAB, HNRNPD, HNRNPDL, HNRNPF, HNRNPH1, HNRNPH2, HNRNPH3, HNRNPK, HNRNPL, HNRNPM, HNRNPR, HNRNPU, HNRNPUL1, HP1BP3, HPF1, HPRT1, HSD17B10, HSD17B12, HSD17B4, HSDL2, HSP90AA1, HSP90B1, HSPA4, HSPA4L, HSPA5, HSPA8, HSPA9, HSPB1, HSPBP1, HSPD1, HSPE1, HSPH1, HTATSF1, HTT, HUWE1, HYOU1, IARS1, IARS2, IDH2, IDH3A, IDH3B, IGF2BP1, IGF2BP2, ILF2, ILF3, IMMT, IMPDH2, INA, INTS5, IPO11, IPO4, IPO5, IPO7, IPO9, IQGAP1, IRS4, ISOC2, IST1, JPT1, JUP, KARS1, KDM1A, KEAP1, KHDRBS1, KHSRP, KIDINS220, KIF11, KIF1A, KIF22, KIF2A, KIF2C, KIF5B, KLC1, KNTC1, KPLCE, KPNA2, KPNA6, KPNB1, KPRP, KRT6B, LARP1, LARP4, LARP7, LARS1, LARS2, LBR, LDHA, LDHB, LGALS7, LIG3, LIMA1, LIMD1, LMNA, LMNB1, LMNB2, LONP1, LPCAT1, LPP, LRBA, LRPPRC, LRRC1, LRRC40, LTA4H, LTV1, LUC7L, LUC7L2, LYAR, LYPLA1, LYPLA2, LZIC, MACROD1, MACROH2A1, MACROH2A2, MAD1L1, MAGED1, MAGED2, MAP1B, MAP2K2, MAP4, MAPK1, MAPK14, MAPK3, MAPT, MARK2, MATR3, MCCC1, MCM2, MCM3, MCM4, MCM5, MCM6, MCM7, MCMBP, MDH2, MDN1, MED1, MEPCE, METAP1, MID1, MKI67, MLF2, MON2, MORC2, MOV10, MPST, MRE11, MRI1, MRPL13, MRPL14, MRPL15, MRPL18, MRPS16, MRPS2, MRPS22, MRPS27, MRPS31, MRPS34, MRPS5, MRPS9, MRTO4, MSH2, MSH6, MSN, MT-CO2, MTA2, MTCH2, MTHFD1, MTHFD1L, MTOR, MTREX, MYBBP1A, MYH10, MYH9, MYO1B, MYO1C, MYO6, NAA10, NAA15, NAA25, NAA50, NAMPT, NARS1, NAT10, NBR1, NCAPD2, NCAPD3, NCAPG, NCAPG2, NCAPH, NCBP1, NCBP2, NCKAP1, NCLN, NDRG1, NDUFA10, NDUFA13, NDUFA6, NDUFA9, NDUFS2, NDUFS7, NHP2, NIPBL, NIPSNAP2, NKRF, NLRX1, NMD3, NNT, NOB1, NOC2L, NOC3L, NOL10, NOL6, NOL9, NOLC1, NONO, NOP2, NOP56, NOP58, NPEPPS, NPM1, NSA2, NSDHL, NSF, NSUN2, NT5DC2, NUB1, NUCLEOLIN, NUDC, NUDT21, NUMA1, NUP107, NUP133, NUP153, NUP155, NUP160, NUP188, NUP205, NUP210, NUP85, NUP93, NUP98, OAT, OGA, OGDH, OGT, OLA1, ORC3, OSBP, OTUB1, P4HA1, P4HB, PA2G4, PAFAH1B3, PAICS, PAK2, PANK4, PAPSS1, PARK7, PARP1, PARP2, PARS2, PBRM1, PC, PCBP1, PCBP2, PCK2, PCNA, PDCD11, PDCD4, PDCD5, PDCD6, PDCD6IP, PDHA1, PDHB, PDIA3, PDIA6, PDLIM1, PDLIM5, PDP1, PDS5B, PDXP, PELO, PES1, PFAS, PFKL, PFKM, PFKP, PFN1, PGAM1, PGAM5, PGD, PGK1, PGM2, PGP, PHB1, PHB2, PHGDH, PIK3C2A, PIN1, PIN4, PKM, PKN2, PKP1, PLCG1, PLEC, PLS3, PMPCB, PMVK, PNKP, PNO1, PNP, POF1B, POLD1, POLD2, POLR1C, POLR2A, POLR2B, POLR2C, POLR3A, POP1, PPA1, PPA2, PPAT, PPIA, PPIB, PPIG, PPIL1, PPL, PPME1, PPP1CB, PPP1R12A, PPP1R8, PPP2R1A, PPP2R2A, PPP6C, PPP6R3, PRDX1, PRDX2, PRDX3, PRDX4, PRDX5, PRDX6, PRKAA1, PRKAR2A, PRKCI, PRKDC, PRMT1, PRP4K, PRPF19, PRPF3, PRPF31, PRPF38B, PRPF4, PRPF6, PRPF8, PRPS1, PRPS2, PRRC2C, PSAT1, PSMA1, PSMA4, PSMA5, PSMA7, PSMC1, PSMC2, PSMC3, PSMC4, PSMC5, PSMC6, PSMD12, PSMD13, PSMD14, PSMD2, PSMD3, PSMD4, PSMD6, PSMD7, PSMD8, PSPC1, PTBP1, PTBP3, PTDSS2, PTGES3, PTPN11, PTPN23, PUM1, PUM3, PWP2, PYCR1, PYCR3, PYGB, PYGL, QNG1, QTRT2, RAB1A, RAB21, RAB3GAP1, RAB3GAP2, RACK1, RAD21, RAD50, RALY, RAN, RANBP1, RANBP2, RANBP3, RANGAP1, RARS1, RAVER1, RBBP7, RBM14, RBM15, RBM25, RBM26, RBM34, RBM39, RBMX, RCC1, RCC2, RECQL, REPIN1, REPS1, RER1, RFC2, RFC3, RFC5, RHEB, RHOT2, RIOK1, RNF2, RNF40, RNH1, RO60, ROCK2, RPA1, RPA2, RPA3, RPF2, RPL10, RPL10A, RPL11, RPL12, RPL13, RPL14, RPL15, RPL18, RPL18A, RPL19, RPL21, RPL22, RPL23, RPL23A, RPL24, RPL27, RPL27A, RPL28, RPL3, RPL30, RPL31, RPL32, RPL34, RPL35, RPL35A, RPL36, RPL38, RPL4, RPL5, RPL6, RPL7, RPL7A, RPL8, RPL9, RPLP2, RPN1, RPN2, RPS11, RPS12, RPS13, RPS14, RPS15A, RPS16, RPS17, RPS18, RPS19, RPS2, RPS20, RPS21, RPS23, RPS24, RPS27A, RPS3, RPS3A, RPS6, RPS6KA1, RPS6KA3, RPS7, RPS8, RPS9, RPSA, RPTOR, RRM1, RRP12, RRP1B, RSL1D1, RTCA, RTCB, RUVBL1, RUVBL2, SACM1L, SAE1, SAMHD1, SART3, SASS6, SBDS, SCYL1, SEC11A, SEC16A, SEC23A, SEC23B, SEC23IP, SEC24B, SEC24C, SEC31A, SEC63, SERBP1, SERPINB1, SERPINB12, SERPINB6, SERPINH1, SETD1A, SF3A1, SF3A2, SF3B1, SF3B3, SF3B6, SFN, SFPQ, SFXN1, SH3PXD2B, SHMT2, SIN3A, SKIC2, SLC16A1, SLC1A5, SLC25A10, SLC25A11, SLC25A13, SLC25A3, SLC25A4, SLC25A5, SLK, SLTM, SMAP1, SMAP2, SMARCA4, SMARCA5, SMARCC1, SMC1A, SMC2, SMC3, SMC4, SMC5, SMCHD1, SMG7, SMPD4, SNAP29, SND1, SNRNP200, SNRNP70, SNRPA1, SNRPD2, SNRPD3, SNX2, SNX6, SOAT1, SON, SPAG9, SPTAN1, SPTBN1, SQSTM1, SRCAP, SRM, SRP68, SRP72, SRP9, SRPK1, SRPRA, SRRM2, SRRT, SRSF11, SRSF3, SRSF6, SRSF7, SRSF9, SSB, SSR4, SSRP1, STAT1, STAU1, STIP1, STOML2, STT3A, STT3B, STXBP3, SUCLA2, SUCLG1, SUCLG2, SUGP2, SUGT1, SUPT16H, SUPT5H, SUPT6H, SURF6, SYMPK, SYNCRIP, SYNRG, TAGLN2, TARDBP, TARS1, TARS2, TBC1D15, TBCD, TBCE, TBL3, TCERG1, TCOF1, TCP1, TECR, TELO2, TES, TEX10, TFG, TFIP11, TFRC, TGM1, THOC2, THRAP3, TIMM29, TIMM44, TIMM50, TIPRL, TKT, TLN1, TMED10, TMEM33, TMPO, TNPO1, TNPO3, TNRC6A, TNRC6B, TOE1, TOLLIP, TOP1, TOP2A, TOP2B, TP53, TP53RK, TPI1, TRA2B, TRAP1, TRAPPC3, TRIM25, TRIM28, TRIP12, TRIP13, TRIP6, TRMT10C, TRMT2A, TRRAP, TSN, TTC4, TTC9C, TTK, TTLL12, TUBB, TUBB2A, TUBB3, TUBB6, TUBGCP2, TUFM, TWF2, TXN, TXNDC17, U2AF1, U2AF2, U2SURP, UBA1, UBA2, UBA3, UBA6, UBAP2, UBAP2L, UBE2I, UBE2L3, UBE2T, UBLCP1, UBR4, UCHL1, UCHL5, UFL1, UGP2, UNC45A, UPF1, UQCRC1, UQCRC2, URB1, USO1, USP10, USP11, USP39, USP5, USP54, USP7, USP9X, UTP11, UTP15, UTP18, UTP20, UTP25, UTP6, VARS1, VBP1, VCL, VCP, VDAC1, VDAC2, VDAC3, VIM, VIRMA, VPS26A, VPS35, VPS4B, VRK1, VTA1, WARS1, WASHC5, WDFY1, WDR3, WDR36, WDR75, WDR82, WRNIP1, XAB2, XPO1, XPO5, XPO7, XPOT, XRCC5, XRCC6, XRN1, XRN2, YARS1, YBX1, YTHDC2, YTHDF2, YWHAE, YWHAH, YWHAQ, YWHAZ, ZC3H13, ZC3H14, ZC3H18, ZMPSTE24, ZNF22, ZNF280C, ZNF326, ZNF598, ZW10, ZYX
Column: mmc2.xlsx-Sh-4_Fig5E-Unnamed_3

Genes (1236): AAK1, AARS1, AASDHPPT, AASS, ABCD3, ABCE1, ABCF1, ABCF2, ABHD14B, ACACA, ACAD9, ACAT1, ACBD3, ACIN1, ACLY, ACOT7, ACOT9, ACTN1, ACTN4, ACTR2, ADAR, ADD1, ADNP, ADSL, ADSS2, AFDN, AGFG1, AGO2, AGPS, AHCY, AHNAK, AHSA1, AIFM1, AIMP1, AK4, AKAP17A, ALDH18A1, ALDH1A2, ALDH1B1, ALDH1L2, ALDH2, ALDH9A1, ALDOA, AMOT, ANAPC1, ANKHD1, ANKRD17, ANLN, ANP32E, ANXA1, ANXA5, ANXA6, ANXA7, AP1B1, AP1G1, AP1M1, AP2A2, AP2B1, AP2M1, AP2S1, AP3B1, AP3D1, AP3M1, APEX1, API5, AQR, ARCN1, ARF4, ARFGAP1, ARFGAP2, ARG1, ARHGEF2, ARID1A, ARIH2, ARL1, ARL6IP5, ASCC3, ASNS, ASS1, ATAD1, ATAD3A, ATG2B, ATIC, ATL3, ATP1A1, ATP2A2, ATP5F1A, ATP5F1B, ATP5F1C, ATP6V1A, ATP6V1H, ATXN10, ATXN2, ATXN2L, AURKB, BAZ1B, BCAS3, BCCIP, BCLAF1, BLVRA, BMS1, BOP1, BPNT1, BRD2, BRIX1, BUB1B, BUB3, BYSL, BZW1, C1orf198, C1orf35, C2CD5, CACNA2D1, CACYBP, CAD, CALR, CAND1, CANX, CAPN1, CAPN2, CAPNS1, CAPZA2, CAPZB, CASP14, CAT, CBR1, CBS, CC2D1A, CCAR1, CCAR2, CCNB1, CCT2, CCT3, CCT4, CCT5, CCT6A, CCT7, CCT8, CDC37, CDC5L, CDIPT, CDK2, CDK4, CDK9, CDS2, CDV3, CEP85, CFL1, CFL2, CHD1, CHD4, CHERP, CHMP2B, CHORDC1, CIAPIN1, CIP2A, CKAP4, CKAP5, CKB, CLIC4, CLINT1, CLPB, CLTC, CLUH, CMPK1, CMTR1, CNN3, CNOT1, CNOT3, COLGALT1, COPA, COPB1, COPB2, COPG1, COPG2, COPS2, COPS4, CORO1B, CORO1C, COTL1, CPNE3, CPSF3, CPSF6, CPSF7, CPVL, CRNKL1, CSDE1, CSE1L, CSK, CSNK1A1, CSNK2A2, CSNK2B, CTBP1, CTBP2, CTCF, CTNND1, CTPS1, CTR9, CTTN, CUL1, CUL2, CUL3, CUL4B, CUL5, CWC22, CYB5R3, CYFIP1, CYFIP2, DARS1, DARS2, DBN1, DBNL, DCAF7, DCD, DCPH1, DCPS, DDOST, DDX1, DDX17, DDX18, DDX20, DDX21, DDX23, DDX24, DDX27, DDX39A, DDX39B, DDX46, DDX47, DDX5, DDX50, DDX52, DDX54, DDX56, DDX6, DEK, DHX15, DHX30, DHX36, DHX37, DHX38, DHX8, DHX9, DIAPH1, DIMT1, DIS3, DKC1, DLD, DLST, DNAAF5, DNAJA1, DNAJB6, DNAJC11, DNAJC2, DNAJC7, DNM1, DNM1L, DNM2, DNMT1, DNPH1, DNTTIP2, DOCK7, DPM1, DPYSL2, DRG1, DRG2, DSC1, DSG1, DSP, DUT, DYNC1H1, DYNC2H1, EBNA1BP2, EDC3, EDC4, EDF1, EEF1A2, EEF1G, EEF2, EFHD2, EFTUD2, EGLN1, EHD1, EIF2A, EIF2AK2, EIF2B4, EIF2S1, EIF3A, EIF3B, EIF3D, EIF3E, EIF3F, EIF3G, EIF3H, EIF3I, EIF3L, EIF3M, EIF4A1, EIF4A2, EIF4A3, EIF4B, EIF4E2, EIF4G1, EIF4G2, EIF5B, ELAVL1, ELOC, ELP1, ELP4, EML4, ENO1, ENSA, EPB41, EPB41L2, EPB41L3, EPPK1, EPRS1, EPS15L1, ERCC6L, ERH, ERLIN2, ERO1A, ESYT1, ESYT2, ETF1, EXOC4, EXOSC10, EZR, FABP5, FAF1, FAF2, FAM120A, FAM50A, FANCD2, FANCI, FAR1, FARSA, FARSB, FASN, FASTKD4, FBL, FCF1, FDPS, FEN1, FERMT2, FH, FHL1, FKBP4, FLNA, FLNB, FLOT1, FLOT2, FTSJ3, FUBP3, FUS, FXR2, G3BP1, G6PD, GALK1, GANAB, GAPDH, GAPVD1, GART, GCN1, GDI2, GEMIN4, GEMIN5, GEN1, GFM1, GIGYF2, GLO1, GMPS, GNAI3, GNB1, GNL1, GNL2, GNL3, GOT2, GPATCH8, GPI, GPSM1, GRHPR, GRPEL1, GRWD1, GSK3A, GSK3B, GSPT1, GSTM3, GTF2F2, GTF2I, GTF3C2, GTF3C4, GTPBP1, GTPBP4, GYS1, H4C1, HACD3, HADH, HADHA, HADHB, HAT1, HAUS6, HAX1, HBS1L, HCFC1, HDAC1, HDAC6, HDDC2, HDHD5, HDLBP, HEATR1, HEATR3, HECTD1, HELLS, HK1, HK2, HLTF, HNRNPA2B1, HNRNPA3, HNRNPAB, HNRNPC, HNRNPD, HNRNPDL, HNRNPF, HNRNPH1, HNRNPH2, HNRNPH3, HNRNPK, HNRNPL, HNRNPM, HNRNPR, HNRNPU, HNRNPUL1, HP1BP3, HPF1, HSD17B10, HSD17B12, HSD17B4, HSDL2, HSP90AA1, HSP90AB1, HSP90B1, HSPA4, HSPA4L, HSPA5, HSPA8, HSPA9, HSPB1, HSPBP1, HSPD1, HSPE1, HSPH1, HTATSF1, HTT, HUWE1, HYOU1, IARS1, IARS2, IDH2, IDH3A, IDH3B, IDI1, IGF2BP1, IGF2BP2, ILF2, ILF3, IMMT, IMPDH2, INA, INTS5, IPO11, IPO4, IPO5, IPO7, IPO8, IPO9, IQGAP1, IRS4, ISOC2, IST1, JPT1, JUP, KARS1, KDM1A, KEAP1, KHDRBS1, KHSRP, KIAA1191, KIAA1671, KIDINS220, KIF11, KIF14, KIF22, KIF2A, KIF2C, KIF5B, KLC1, KNTC1, KPLCE, KPNA1, KPNA2, KPNA6, KPNB1, KPRP, KRT6B, LARP1, LARP4, LARP7, LARS1, LARS2, LASP1, LBR, LDHA, LDHB, LGALS7, LIG3, LIMA1, LIMD1, LMNA, LMNB1, LMNB2, LONP1, LPCAT1, LRBA, LRPPRC, LRRC40, LTA4H, LTV1, LUC7L, LUC7L2, LYAR, LYPLA1, LYPLA2, LZIC, MACROD1, MACROH2A1, MACROH2A2, MAGED1, MAGED2, MAGED4, MAP1B, MAP2K2, MAP4, MAPK1, MAPK14, MAPK3, MAPT, MARK2, MATR3, MCCC1, MCM2, MCM3, MCM4, MCM5, MCM6, MCM7, MCMBP, MDH2, MDN1, MEPCE, MID1, MKI67, MON2, MOV10, MPST, MRE11, MRI1, MRPL13, MRPL14, MRPL15, MRPL18, MRPL23, MRPS16, MRPS2, MRPS22, MRPS27, MRPS34, MRPS9, MRTO4, MSH2, MSH6, MSN, MT-CO2, MTA2, MTCH2, MTHFD1, MTHFD1L, MTOR, MTREX, MYBBP1A, MYH10, MYH9, MYO1C, MYO6, N4BP1, NAA10, NAA15, NAA50, NAMPT, NANS, NARS1, NAT10, NBR1, NCAPD2, NCAPD3, NCAPG, NCAPG2, NCAPH, NCBP1, NCBP2, NCKAP1, NCLN, NDRG1, NDUFA13, NDUFA6, NDUFA9, NDUFS1, NDUFS2, NDUFS7, NHP2, NIPBL, NIPSNAP1, NIPSNAP2, NKRF, NKTR, NLRX1, NMD3, NNT, NOB1, NOC2L, NOC3L, NOL10, NOL6, NOLC1, NONO, NOP2, NOP56, NOP58, NPEPPS, NPM1, NSA2, NSDHL, NSF, NSUN2, NT5DC2, NUB1, NUCLEOLIN, NUDC, NUDT21, NUMA1, NUP107, NUP133, NUP153, NUP155, NUP160, NUP188, NUP205, NUP210, NUP85, NUP93, NUP98, OAT, OCRL, OGDH, OGT, OLA1, ORC3, OSBP, OTUB1, P4HA1, P4HB, PA2G4, PABPN1, PAICS, PAK2, PAK4, PALLD, PANK4, PAPSS1, PARK7, PARP1, PARP2, PBRM1, PC, PCBP1, PCBP2, PCK2, PCNA, PDCD11, PDCD4, PDCD5, PDCD6, PDCD6IP, PDHA1, PDHB, PDIA3, PDIA6, PDLIM1, PDLIM3, PDLIM5, PDLIM7, PDP1, PDS5B, PDXP, PELO, PES1, PFAS, PFKL, PFKM, PFKP, PFN1, PFN2, PGAM1, PGAM5, PGD, PGK1, PGM2, PGP, PHB1, PHB2, PHGDH, PICALM, PIK3C2A, PIN1, PIN4, PJA2, PKM, PKN2, PKP1, PLAA, PLCG1, PLEC, PLEKHA1, PLS3, PMPCB, PMVK, PNISR, PNKP, PNN, PNO1, PNP, POF1B, POLD1, POLD2, POLR1C, POLR2A, POLR2B, POLR2C, POLR3A, POP1, PPA1, PPA2, PPAT, PPIA, PPIB, PPIG, PPIL1, PPL, PPME1, PPP1CB, PPP1R12A, PPP1R8, PPP2R1A, PPP2R2A, PPP2R5D, PPP6C, PPP6R3, PRDX1, PRDX2, PRDX3, PRDX4, PRDX6, PRICKLE3, PRIM2, PRKAA1, PRKAR2A, PRKCI, PRKDC, PRMT1, PRP4K, PRPF19, PRPF3, PRPF31, PRPF38B, PRPF4, PRPF40A, PRPF6, PRPF8, PRPS1, PRPS2, PRRC2C, PSAT1, PSMA1, PSMA4, PSMA5, PSMA7, PSMB4, PSMC1, PSMC2, PSMC3, PSMC4, PSMC5, PSMC6, PSMD12, PSMD13, PSMD14, PSMD2, PSMD3, PSMD4, PSMD6, PSMD7, PSMD8, PSMG1, PSPC1, PTBP1, PTBP3, PTDSS2, PTGES3, PTPN11, PTPN23, PUF60, PUM1, PUM3, PUS1, PWP2, PYCR1, PYCR2, PYCR3, PYGB, PYGL, QNG1, QTRT2, RAB1A, RAB21, RAB3GAP1, RAB3GAP2, RACK1, RAD21, RAD50, RALY, RAN, RANBP1, RANBP2, RANBP3, RARS1, RAVER1, RBBP7, RBM14, RBM15, RBM25, RBM26, RBM34, RBM39, RBMX, RCC1, RCC2, RECQL, REPIN1, REPS1, RER1, RFC2, RFC3, RFC5, RHEB, RHOT2, RIOK1, RNF2, RNF214, RNF40, RO60, ROCK2, RPA1, RPA2, RPA3, RPF2, RPL10, RPL10A, RPL11, RPL12, RPL13, RPL14, RPL15, RPL18, RPL18A, RPL19, RPL21, RPL22, RPL23, RPL23A, RPL24, RPL27, RPL27A, RPL28, RPL3, RPL30, RPL31, RPL32, RPL34, RPL35, RPL35A, RPL36, RPL37A, RPL38, RPL4, RPL5, RPL6, RPL7, RPL7A, RPL8, RPL9, RPLP2, RPN1, RPN2, RPP30, RPS11, RPS12, RPS13, RPS14, RPS15A, RPS16, RPS17, RPS18, RPS19, RPS2, RPS20, RPS21, RPS23, RPS24, RPS27, RPS28, RPS3, RPS3A, RPS4X, RPS5, RPS6, RPS6KA1, RPS6KA3, RPS7, RPS8, RPS9, RPSA, RPTOR, RRM1, RRM2, RRP12, RRP1B, RSL1D1, RSRC1, RTCA, RTCB, RUVBL1, RUVBL2, SACM1L, SAE1, SAMHD1, SART3, SASS6, SBDS, SCYL2, SEC11A, SEC16A, SEC23A, SEC23B, SEC23IP, SEC24A, SEC24B, SEC24C, SEC31A, SEC61A1, SEC63, SECISBP2, SEH1L, SERBP1, SERPINB12, SERPINB6, SERPINH1, SETD1A, SF3A1, SF3A2, SF3A3, SF3B1, SF3B3, SF3B6, SFPQ, SFXN1, SH3PXD2B, SHKBP1, SHMT2, SIN3A, SKIC2, SLC16A1, SLC1A5, SLC25A1, SLC25A10, SLC25A11, SLC25A13, SLC25A3, SLC25A4, SLC25A5, SLC25A6, SLK, SLTM, SMAP1, SMAP2, SMARCA4, SMARCA5, SMARCD1, SMC1A, SMC2, SMC3, SMC4, SMC5, SMCHD1, SMG7, SMG9, SMPD4, SNAP29, SNCA, SND1, SNRNP200, SNRNP70, SNRPA1, SNRPD2, SNRPD3, SNRPE, SNX2, SNX6, SOAT1, SON, SPAG9, SPART, SPTAN1, SPTBN1, SQSTM1, SRM, SRP68, SRP72, SRP9, SRPK1, SRPRA, SRRM2, SRRT, SRSF11, SRSF3, SRSF6, SRSF7, SRSF9, SSB, SSR4, SSRP1, STAT1, STIP1, STK3, STOML2, STRAP, STT3A, STT3B, STXBP1, STXBP3, SUCLA2, SUCLG1, SUGP2, SUGT1, SUPT16H, SUPT5H, SUPT6H, SURF6, SYAP1, SYNCRIP, SYNRG, TAB1, TAB2, TAGLN2, TAMM41, TARDBP, TARS1, TARS2, TBC1D15, TBCD, TBCE, TBK1, TBL3, TCERG1, TCF25, TCP1, TECR, TELO2, TES, TEX10, TFG, TFIP11, TFRC, TGM1, TGM3, THOC2, THRAP3, TIMM29, TIMM44, TIMM50, TIPRL, TKT, TLN1, TMCO1, TMED10, TMEM33, TMPO, TNPO1, TNPO3, TNRC6A, TNRC6B, TOP1, TOP2A, TOP2B, TP53, TP53BP2, TP53RK, TPI1, TPX2, TRA2B, TRABD, TRAP1, TRIM25, TRIM28, TRIP12, TRIP13, TRIP6, TRMT10C, TRMT2A, TSFM, TSN, TTC4, TTC9C, TTF2, TTK, TTLL12, TUBA1B, TUBA1C, TUBB, TUBB2A, TUBB3, TUBB4B, TUBB6, TUBGCP2, TUFM, TWF2, TXLNG, TXN, TXNDC17, U2AF1, U2AF2, U2SURP, UBA1, UBA2, UBA3, UBA6, UBAP2, UBAP2L, UBE2I, UBE2L3, UBE2T, UBLCP1, UBR4, UCHL1, UCHL5, UFL1, UGP2, UNC45A, UPF1, UQCR10, UQCRC1, UQCRC2, URB1, URB2, URGCP, USO1, USP10, USP11, USP24, USP39, USP5, USP54, USP7, USP9X, UTP15, UTP18, UTP20, UTP25, UTP6, VARS1, VBP1, VCL, VCP, VDAC1, VDAC2, VDAC3, VIM, VIRMA, VPS26A, VPS29, VPS35, VPS4B, VRK1, VTA1, WASHC5, WDFY1, WDR3, WDR36, WDR6, WRNIP1, XAB2, XPO1, XPO5, XPO7, XPOT, XRCC5, XRCC6, XRN1, XRN2, YARS1, YBX1, YTHDF2, YWHAE, YWHAH, YWHAQ, YWHAZ, ZC3H13, ZC3H14, ZC3H18, ZC3HAV1, ZMPSTE24, ZNF22, ZNF280C, ZNF326, ZNF512, ZNF598, ZYX
Column: mmc2.xlsx-Sh-5_Fig5F-Unnamed_3; mmc2.xlsx-Sh-6_Fig5G-Unnamed_3

Paper: PMC11401034 (part 2 of 3)
